Paper: PMC4904241
Gene lists read by software from the paper's tables and supplementary files (Rummagene). Names were converted to human gene symbols, whatever the organism studied; row order is not kept.

Column: srep27784.nxml--Unnamed_1
Caption: used as PCR templates. The primer sequences used in this study were described in **Table 1**  Primer sequencesF1R1F2R2R3F3R4F4R5F5R6F6R7F7R8
Genes (8): ATP5PF CD1A CD1C CD1D F2 F3 F5 F7
